Paper: PMC3779571
Gene lists read by software from the paper's tables and supplementary files (Rummagene). Names were converted to human gene symbols, whatever the organism studied; row order is not kept.

Column: 264_2013_Article_1937.pdf-1-Unnamed_2
Genes (13): ACTG1, ASAH1, B4GALT3, ERH, GALNT1, GALNT11, GALNT16, IGFBP2, INHBB, RPL31, S100A10, SULF1, XYLT2

Column: 264_2013_Article_1937.pdf-2-Unnamed_2
Genes (9): BAG5, CLEC3B, CSGALNACT1, GDF15, HAPLN1, ICAM1, LAMP1, LDHA, ST3GAL1
